Paper: PMC9012286 (part 1 of 2)
Source: Rummagene, which extracts columns of genes from supplementary tables. Genes are given as human symbols even where the study used another organism, and not in the table's order.

Column: jci-132-157281-s195.xlsx-DEG_10clusters-gene
Caption: Supplemental data set 1
Genes (214): ACAT2 ADD3 AIF1 AKR7A2 ANAPC11 ANLN APLP2 ARHGAP11A ARL6IP1 ARPP21 ASPM ATAD2 ATF4 AURKA AURKB BIRC5 BNIP3 BNIP3L BRCA2 BTF3 BTG1 BUB1 BUB1B BUB3 C1QBP C21orf58 C6orf89 CALM1 CALM2 CALR CAMK4 CARHSP1 CBX5 CCNA2 CCNB1 CCNB2 CCNF CD82 CDC20 CDCA2 CDCA3 CDCA5 CDCA8 CDK1 CDKN1B CDKN2D CDKN3 CENPE CENPF CENPM CENPV CEP78 CHI3L2 CIRBP CKAP2 CKAP2L CKAP5 CKS1B CKS2 CLSPN DCP2 DCTN3 DCXR DDIT4 DDX21 DHFR DLGAP5 EIF3E EIF4B EIF5A ESCO2 FABP5 FAM111A FAM162A FANCI FBXO5 FDPS FOXM1 GAPDH GLUL GTSE1 GYPC H1-0 H1-10 H1-2 H1-3 H1-4 H1-5 H2AC11 H2AC20 H2AC6 H2AX H2AZ2 H3-3A H3-3B H3C2 H3C8 H4C3 HES4 HIRIP3 HJURP HMGB2 HMGCS1 HMGN2 HMMR HNRNPA1 HP1BP3 HSP90AB1 HSPD1 HSPE1 ID1 ID3 IFI16 IGLL1 IL32 INCENP JAK1 KIF11 KIF14 KIF15 KIF20B KIF23 KIF2C KIFC1 KNL1 KPNA2 LDHB LEF1 LMO4 MIS18BP1 MKI67 MKNK2 MT-CYB MT-ND6 MYBL2 MYC MYO7B NAA38 NACA NCAPD3 NCAPG NCAPH NDC80 NEK7 NME1 NME4 NPM1 NUCLEOLIN NUF2 NUSAP1 ORC6 P4HA1 PA2G4 PBK PBRM1 PCLAF PDE3B PHPT1 PIF1 PKM PLK1 PPA1 PPDPF PPP1R14B PSIP1 PTPRC RAD51AP1 RNASEH2C RPL3 RPL4 RPL5 RRM1 RRM2 RSL1D1 S100A10 SAP30 SCD SERBP1 SET SGO1 SGO2 SLC5A3 SLFN5 SMC1A SMC2 SMC4 SRSF10 STIL SYNE2 TACC3 TFRC TKT TMEM106C TMPO TMSB10 TMSB4X TNRC6C TOP2A TPI1 TPT1 TPX2 TTK TUBA1B TUBA1C TUBB TUBB4B TYMS UBC UBE2C UBE2T VPS29 WSB1 YBX1 ZWINT

Column: jci-132-157281-s195.xlsx-DEG_10clusters-gene_1
Caption: Supplemental data set 1
Genes (196): ACAT2 ACLY ACTB ADA AIF1 ALYREF ANP32B ARL6IP1 ARPP21 ATAD2 ATAD5 ATF4 ATXN7L3B AURKB BRCA1 BRCA2 BTG1 C12orf57 CALM1 CAMK4 CARHSP1 CCDC34 CDC45 CDCA5 CDK1 CDK4 CDK6 CDT1 CENPM CEP152 CHAF1A CHI3L2 CIRBP CKS1B CLSPN CORO1A DDIT4 DDX5 DEK DHCR24 DHCR7 DNAJC9 DNMT1 DUT DYNC2I2 E2F8 EBP EIF2S2 EIF4G2 ERG28 ESCO2 FABP5 FADS1 FAM111A FANCD2 FANCI FBXO5 FDFT1 FDPS FEN1 FOXM1 GADD45GIP1 GAPDH GNA15 GTF3C6 GYPC H1-2 H1-3 H1-4 H1-5 H2AC11 H2AC12 H2AC20 H2AC6 H2AZ1 H3-3B H3C2 H3C8 H4C3 H4C5 HELLS HIRIP3 HMGA1 HMGB1 HMGCR HMGCS1 HNRNPD HSP90AB1 HSPD1 ID1 ID3 IDH2 IDI1 IGFBP2 IGLL1 IL32 INSIG1 ITM2B KIF15 KIFC1 LDHB LIG1 LSS LUC7L3 MARCKSL1 MCM10 MCM3 MCM4 MCM7 MKI67 MSMO1 MT-ATP6 MT-CO2 MT-CO3 MT-CYB MT-ND3 MT-ND5 MTHFD2 MVD MYBL2 MYO1G MYO7B NASP NCAPD3 NCAPG NFATC2IP NME1 NME4 NOP56 NSD2 NUDC NUDT8 NUP62 NUSAP1 ORC6 PA2G4 PCLAF PCNA PDLIM1 PHGDH PKM POLD2 POLG POLR2L PPIA PPM1G PRKDC PSAT1 PSMC3 PTPRC RAD21 RAD23A RAD51AP1 RANBP1 RFC4 RIF1 RNASEH2B RPL28 RRM1 RRM2 RSRP1 SCD SIVA1 SLC25A1 SLC25A5 SLFN5 SMC1A SMC2 SMC4 SNRPD1 SOX4 SQLE SRM SRRM1 SRSF5 SSRP1 STAG2 STK17A TFDP2 TKT TMEM106C TMEM97 TMPO TMSB10 TMSB4X TOP1 TOP2A TPX2 TUBA1B TUBB TYMS UBC UBE2T UCP2 USP1 ZWINT

Column: jci-132-157281-s195.xlsx-DEG_10clusters-gene_2
Caption: Supplemental data set 1
Genes (366): ABCB10 ACAT2 ACLY ACTG1 ADA ADAM10 ADD3 ADI1 AHSA1 AIF1 AKAP9 ALYREF ANP32B ANP32E APLP2 ARHGAP11A ARID4B ARIH1 ARPP21 ASPM ATAD2 ATAD5 ATF4 ATP5MC1 ATXN7L3B AURKA AURKB BBLN BCAT1 BIRC5 BNIP3 BNIP3L BRCA1 BRCA2 BRD2 BTG1 BTG2 BUB1B C12orf57 C1QBP C21orf58 CACYBP CALM1 CALR CAMK4 CASP8 CCDC34 CCNA2 CCNB1 CCT3 CCT5 CCT6A CD3E CDCA5 CDK1 CDK4 CDK6 CDT1 CENPF CENPV CENPW CEP152 CEP55 CHAF1A CHCHD2 CHD2 CHD3 CHI3L2 CIRBP CKS1B CKS2 CLIC1 CLK1 CNBP COMMD6 CORO1A CORO1B COTL1 COX6A1 CYCS DBF4 DDIT4 DDX21 DDX3X DDX5 DEK DHCR24 DHCR7 DKC1 DLGAP5 DNMT1 DUT DYNC2I2 EBP ECH1 EFCAB14 EID1 EIF2S2 EIF4B EIF4G2 EIF5A ELF1 ERG28 ERH ESCO2 FABP5 FADS1 FAM111A FAM162A FANCI FASN FBL FBXO5 FDFT1 FDPS FEN1 FKBP4 FLNB FOXM1 FRYL FTL FYB1 GADD45GIP1 GAPDH GCSH GDF11 GLG1 GLUL GNA15 GSK3B GSTO1 GSTP1 GTF3A GTF3C6 GTSE1 GYPC H1-0 H1-10 H1-2 H1-3 H1-4 H1-5 H2AC11 H2AC20 H2AZ1 H3-3A H3-3B H3C2 H3C8 H4C3 HAPSTR1 HDGF HELLS HES4 HEXIM1 HIRIP3 HMGA1 HMGB1 HMGB2 HMGCR HMGCS1 HNRNPD HNRNPH1 HSP90AA1 HSP90AB1 HSPA8 HSPD1 HSPE1 IARS1 ICAM2 ID1 ID3 IDH2 IDI1 IFI16 IGF2R IGFBP2 IGLL1 IKZF2 IL32 INSIG1 INTS6 ITM2B JAK1 KDM5B KDM6B KIF11 KIF15 KIF20B KIF23 KIF2C KIFC1 KLHL24 KNL1 KPNA2 LARS1 LDHA LDHB LDLR LEF1 LRP12 LSM7 LSS MAD2L1 MAP1LC3B MARCKSL1 MCM7 METTL26 MIDN MKI67 MMP24OS MSMO1 MT-CO1 MT-CO2 MT-CYB MT-ND6 MTHFD2 MVD MXD4 MYBL2 MYC MYL6 MYO7B MZT2A NCAPD3 NCAPG NDUFAF3 NEK7 NHP2 NME1 NME4 NOP56 NPM1 NSD2 NUCKS1 NUCLEOLIN NUDC NUDT8 NUF2 NUP62 NUSAP1 ORC6 P4HA1 PA2G4 PAFAH1B3 PAICS PBK PCBP2 PCLAF PDE3B PDIA6 PDLIM1 PFDN2 PFN1 PGK1 PHB1 PHGDH PIK3R1 PIK3R3 PKM PLK1 PNISR PNRC1 POLD2 POLR2A POLR2L PPIA PPP1R10 PPP1R12A PPP1R14B PRDX2 PRELID1 PRKCA PRKDC PSAT1 PSMC3 PSMD7 PSME2 PTEN PTGES3 PTPRC PTPRK RAD21 RAD23A RAD51AP1 RAN RANBP1 RBM4 RBM48 RNASEH2B RPL28 RPL36 RPLP1 RPS15 RPS28 RRM1 RRM2 RSRP1 RUNX1 RUVBL2 SCD SERBP1 SESN3 SET SGO1 SIPA1L2 SIVA1 SLC38A2 SLC5A3 SLFN5 SMC2 SMC4 SNRPA1 SNRPB SNRPD1 SNU13 SOX4 SPTAN1 SQLE SRM SRSF5 SSRP1 STK17A STOML2 TACC3 TCF7 TERF2IP TFDP2 THEMIS TKT TLE4 TMEM106C TMEM160 TMEM97 TMPO TMSB10 TOMM40 TOP1 TOP2A TPT1 TPX2 TRIM8 TSC22D1 TTC14 TTC3 TTF2 TTK TUBA1A TUBA1B TUBA1C TUBB TUBB4B TUFM TYMS UBA52 UBE2C UBE2H UBE2T UQCRB USP1 WASF2 WDR26 XRCC5 YBX1 YBX3 ZKSCAN1

Column: jci-132-157281-s195.xlsx-DEG_10clusters-gene_3
Caption: Supplemental data set 1
Genes (560): ACAT2 ACLY ACOT7 ACTB ACTG1 ADA ADD3 AHSA1 AIF1 AK2 AKAP9 ALYREF AMD1 ANLN ANP32A ANP32B ANP32E APEX1 APLP2 ARGLU1 ARHGAP11A ARL6IP1 ARL6IP5 ARPP21 ARRDC4 ASPM ATAD2 ATAD5 ATF4 ATIC ATM ATP5MC1 AURKA AURKB B2M BANF1 BAZ1B BBLN BCAT1 BCL11B BIRC5 BLM BRCA1 BRCA2 BRIX1 BTF3 BTG1 BUB1 BUB1B BZW2 C12orf57 C1QBP C21orf58 CACYBP CALM2 CALR CARHSP1 CBX1 CBX3 CCDC34 CCNA2 CCNB1 CCNB2 CCNF CCT2 CCT3 CCT4 CCT5 CCT6A CCT7 CCT8 CD82 CD99 CDC20 CDCA2 CDCA5 CDCA7L CDCA8 CDK1 CDK2AP2 CDK4 CDK5RAP2 CDKN3 CDT1 CDV3 CENPE CENPF CENPH CENPM CENPN CENPV CENPW CEP152 CEP55 CEP70 CFL1 CHAF1A CHCHD2 CHD3 CHI3L2 CIRBP CIT CKAP2 CKAP5 CKS1B CKS2 CLSPN CNBP CNTRL COMMD6 CORO1A COTL1 COX5A COX7A2 CSE1L CTCF CTPS1 CTSG CYB5B CYC1 CYCS DAZAP1 DBF4 DCTPP1 DDIT4 DDX21 DDX39A DEK DHCR24 DHCR7 DHX9 DKC1 DLGAP5 DNAJA1 DNAJC9 DNMT1 DNTT DTYMK DUT DYNC2I2 EBNA1BP2 EBP EBPL ECT2 EEF1A1 EID1 EIF2S2 EIF3A EIF3E EIF4B EIF4G1 EIF5 EIF5A ELOVL5 ERG28 ERH ESCO2 EXOSC8 EZH2 FABP5 FADS1 FADS2 FAM111A FANCD2 FANCI FARSA FASN FBL FBXO5 FDFT1 FDPS FEN1 FKBP4 FNBP1 FOXM1 GADD45GIP1 GAPDH GCSH GDI2 GLO1 GLUL GMNN GMPS GNA15 GNL3 GPATCH4 GSTO1 GSTP1 GTF3A GTF3C6 GTSE1 GYPC H1-2 H1-3 H1-4 H1-5 H2AC11 H2AC20 H2AX H2AZ1 H3C2 H3C8 H4C3 HAUS6 HDGF HELLS HIRIP3 HJURP HMGA1 HMGB1 HMGB2 HMGB3 HMGCR HMGCS1 HMGN2 HMMR HNRNPA1 HNRNPA2B1 HNRNPA3 HNRNPAB HNRNPD HNRNPDL HNRNPF HNRNPH3 HNRNPM HNRNPR HPRT1 HSD17B7 HSP90AA1 HSP90AB1 HSP90B1 HSPA8 HSPA9 HSPD1 HSPE1 HSPH1 IARS1 ID1 ID3 IDH2 IDI1 IER2 IFI16 IGLL1 IL32 ILF2 ILF3 IMPDH2 INCENP INSIG1 IPO5 ITM2B JAK1 JPT1 KIF11 KIF14 KIF15 KIF20B KIF22 KIF23 KIF2C KIF4A KIFC1 KNL1 KNSTRN KPNA2 KPNB1 LARS1 LBR LCK LDHB LDLR LIG1 LMNB1 LONP1 LSM2 LSM4 LSM7 LSS LUC7L3 LYAR MAD2L1 MAGOH MAGOHB MAL MAZ MCM10 MCM2 MCM3 MCM4 MCM7 METAP2 METTL26 MIS18A MIS18BP1 MKI67 MKNK2 MMAB MORF4L2 MRPL11 MRPL12 MRPL17 MRPL3 MRPL51 MRTO4 MSMO1 MT-ATP6 MT-CO1 MT-CO2 MT-CO3 MT-CYB MT-ND1 MT-ND3 MT-ND4 MT-ND5 MTHFD2 MVD MYB MYBL2 MYC MYL6 MYO7B MZB1 MZT1 MZT2A NASP NCAPD2 NCAPD3 NCAPG NCAPG2 NCAPH NDC80 NDUFAF3 NDUFB4 NDUFS6 NHP2 NME1 NME4 NOLC1 NONO NOP56 NPM1 NSD2 NUCKS1 NUCLEOLIN NUDC NUDT1 NUDT8 NUF2 NUP50 NUP58 NUP62 NUSAP1 ORC6 P4HA1 PA2G4 PAFAH1B3 PAG1 PAICS PBK PCLAF PCNA PDIA6 PDLIM1 PFDN2 PFN1 PGD PGP PHACTR2 PHB1 PHF19 PHF5A PHGDH PKM PLK1 PNISR POLD2 POLG POLR2H PPA1 PPIA PPM1G PPP1R14B PRELID1 PRIM1 PRKDC PRMT1 PRR11 PSAT1 PSMA3 PSMA5 PSMB2 PSMB5 PSMB6 PSMB7 PSMB8 PSMC3 PSMD7 PSME2 PTBP1 PTGES3 PTMA PTPRC PTTG1 QPRT RAB33A RAD21 RAD23A RAD51AP1 RAN RANBP1 RBBP7 RBM3 RBM8A RBMS1 RBMX RCBTB2 RCC2 RFC4 RFLNB RIF1 RNASEH2B RNF168 RNPS1 RPA3 RPL22L1 RPL28 RPL3 RPL5 RPL6 RPL7A RPLP1 RPS10 RRM1 RRM2 RRP7A RSL1D1 RSL24D1 RSRC2 RSRP1 RUVBL1 RUVBL2 SCD SERBP1 SERINC5 SET SFPQ SGO1 SGO2 SH2D1A SH3BP5 SH3KBP1 SINHCAF SIVA1 SKA3 SLC25A1 SLC25A5 SLC25A6 SLC2A3 SLC3A2 SLC5A3 SLFN5 SLIRP SLTM SMARCA4 SMC1A SMC2 SMC4 SMS SNRNP70 SNRPA1 SNRPB SNRPD1 SNRPD3 SNRPE SNRPF SNRPG SNU13 SNX5 SOD1 SQLE SREBF1 SREBF2 SRM SRP9 SRSF2 SRSF3 SRSF5 SRSF7 SSBP1 SSR3 SSRP1 STAG2 STIL STIP1 STK17A STMN1 STOML2 SUMO2 SUMO3 SUPT16H SYNCRIP TACC3 TAF1D TCERG1 TCF7 TCOF1 TCP1 TFRC THYN1 TIMM10 TIMM13 TIMM8B TKT TM7SF3 TMEM160 TMEM97 TMPO TMSB10 TMSB4X TOMM40 TOP2A TOPBP1 TPT1 TPX2 TRA2B TTC14 TTF2 TTK TUBA1A TUBA1B TUBA1C TUBB TUBB4B TUBG1 TXN TXNRD1 TYMS UBA2 UBB UBE2C UBE2I UBE2S UBE2T UHRF1 USP1 USP7 VDAC1 VRK1 WEE1 XRCC5 XRCC6 YARS1 YBX1 YDJC YEATS4 YWHAE YWHAH YY1 ZWINT

Column: jci-132-157281-s195.xlsx-DEG_10clusters-gene_4
Caption: Supplemental data set 1
Genes (484): AAK1 ACAT2 ACLY ACTB ACTG1 ACTN4 ADD3 ADI1 AIF1 AKR7A2 ANAPC11 ANAPC16 ANLN ANP32B AP2S1 APEX1 APLP2 ARHGAP11A ARL6IP1 ARL6IP4 ARPP21 ASPM ASRGL1 ATAD2 ATF4 ATP2A3 ATP2B1 ATP5PD AURKA AUTS2 B2M BBLN BCAP29 BCAT1 BIRC3 BIRC5 BNIP3L BRCA1 BRCA2 BTF3 BUB1 BUB3 BZW2 C1QBP C21orf58 C6orf89 CALM1 CALM2 CALM3 CALR CARHSP1 CBX5 CCDC14 CCDC82 CCNB1 CCNB2 CCNF CCT3 CCT5 CCT6A CCT8 CD3E CD48 CD82 CD99 CDC20 CDC27 CDC5L CDCA2 CDCA3 CDCA7 CDCA8 CDK1 CDKN1B CDKN2D CDKN3 CENPA CENPE CENPF CENPK CENPL CENPM CENPN CENPV CENPW CEP78 CHD3 CHI3L2 CIP2A CIRBP CIT CKAP2 CKAP2L CKAP5 CKLF CKS1B CKS2 CLSPN CMC2 CORO1A CORO1B COTL1 COX17 COX20 COX6A1 COX7A2 COX8A COXFA4 CTSG CXCR4 DAD1 DBF4 DCAF7 DCP2 DCTN3 DCXR DDX21 DEK DGCR6L DHCR7 DHFR DKC1 DLGAP5 DNAJC1 DNTT DTX1 DYNLL1 DYNLL2 DYNLT1 EBP ECT2 EEF1A1 EEF1B2 EEF2 EIF2S2 EIF3E EIF3F EIF4A1 EIF4A2 EIF4B EIF4EBP2 EIF5A EMC9 ERCC6L ERG28 ESCO2 FABP5 FAM111A FAM111B FAM89B FANCI FASN FAU FBL FBXO5 FDFT1 FDPS FGFR1 FIBP FLNB FNBP1L FOXP1 FYB1 GADD45GIP1 GAPDH GGH GGNBP2 GLIPR2 GLUL GNA15 GNAS GNL3 GPAA1 GPATCH4 GPR174 GPSM2 GTF3C6 GTSE1 GYPC H1-0 H1-10 H1-2 H1-3 H1-4 H1-5 H2AC20 H2AX H2AZ1 H2AZ2 H3-3A H3-3B H4C3 HELLS HES4 HINT2 HIRIP3 HLA-A HLA-B HMGA1 HMGB1 HMGB2 HMGCR HMGCS1 HMGN2 HMGN3 HMMR HNRNPA1 HP1BP3 HSP90AB1 HSPD1 HSPE1 ID1 ID3 IDI1 IFI16 IFI27L1 IFT25 IGFBP2 IGLL1 IL32 INCENP IQGAP1 ITGB1 ITM2A ITM2B ITM2C JAK1 JPT1 KIF11 KIF14 KIF15 KIF18A KIF20B KIF23 KIF2C KIF4A KIF5B KIFC1 KNL1 KPNA2 KRT10 LARS1 LBR LCK LDHA LDHB LIG1 LMO4 LNPEP LSM3 LSS LYRM7 MACROH2A1 MAD2L1 MCRIP1 MIS18BP1 MKI67 MPC1 MPHOSPH9 MRPS6 MSMO1 MT-ATP6 MT-CO2 MT-CO3 MT-CYB MT-ND3 MT-ND4 MVD MXD3 MYB MYC MYEF2 MYO7B MZB1 NAA38 NACA NAP1L1 NCAPD3 NCAPG NCAPG2 NCAPH NDC80 NDUFA12 NDUFB2 NFKBIA NME1 NME4 NOLC1 NOP53 NOP56 NOSIP NPM1 NUCKS1 NUCLEOLIN NUDT1 NUDT8 NUF2 NUSAP1 NXN ORC6 OSBPL8 OST4 P4HA1 PA2G4 PABPC1 PAG1 PAICS PBK PBRM1 PDE3B PHB1 PHPT1 PIF1 PKM PLAC8 PLK1 PNISR POLG POLQ POLR1D POLR2A POLR2J POLR2L PPA1 PPDPF PPP1CA PPP1R14B PRMT2 PSIP1 PSMC5 PTTG1 QPRT RACGAP1 RACK1 RAD51AP1 RAD51C RAN RBM3 RDX REX1BD RFLNB RNASEH2C RPA3 RPL10 RPL10A RPL11 RPL12 RPL13 RPL13A RPL14 RPL15 RPL18 RPL18A RPL19 RPL21 RPL22 RPL22L1 RPL23 RPL24 RPL26 RPL27A RPL29 RPL3 RPL30 RPL31 RPL32 RPL34 RPL35 RPL35A RPL37 RPL38 RPL4 RPL5 RPL6 RPL7 RPL7A RPL8 RPL9 RPS13 RPS14 RPS15A RPS16 RPS17 RPS18 RPS2 RPS23 RPS24 RPS25 RPS26 RPS27A RPS29 RPS3 RPS4X RPS5 RPS6 RPS6KB2 RPS7 RPS8 RPS9 RPSA RRM1 RRM2 RSL1D1 RSL24D1 RTKN2 RUNX3 S100A10 SAP30 SCD SELENOK SERBP1 SERINC5 SET SGO1 SGO2 SH2D1A SH3BP5 SHCBP1 SLA SLC25A5 SLC25A6 SLC5A3 SLFN5 SMARCA2 SMC1A SMC2 SMC4 SMDT1 SNRNP25 SQLE SRM SRSF10 SSBP2 STIL STK17A STK17B STMN1 STMP1 SYNE2 TACC3 TAF1D TCF7 TECR TFRC TIMELESS TIMM8B TKT TMA7 TMBIM6 TMCO1 TMED3 TMEM106C TMEM41B TMEM50A TMEM65 TMEM97 TMSB10 TMSB4X TNRC6C TOP2A TPI1 TPM4 TPX2 TRAPPC1 TSPAN7 TTK TUBA1A TUBA1B TUBA1C TUBB TUBB4B TUBG1 TYMS UBALD2 UBE2S UBE2T UFC1 UQCRC1 USP16 VAMP2 VPS29 YBX1 ZFP36L1 ZWINT

Column: jci-132-157281-s195.xlsx-DEG_10clusters-gene_5
Caption: Supplemental data set 1
Genes (417): ACAT2 ACLY ACTB ACTN1 ADSS2 AHSA1 AIF1 AKR1A1 ALG3 AMD1 ANLN ANP32A ANP32B ANP32E ARHGAP11A ARHGAP15 ARHGEF39 ARHGEF6 ARID5B ARL2 ARL6IP1 ARPP21 ASPM ASXL1 ATAD2 ATF4 AURKA AURKB BANF1 BBLN BCAT1 BCL11B BIRC5 BST2 BTN3A2 BUB1 BUB1B BUB3 BZW2 CACYBP CALM1 CALM2 CCDC34 CCDC59 CCNA2 CCNB1 CCNB2 CCNF CCT3 CCT4 CCT5 CCT6A CD247 CD3E CD3G CD48 CDC123 CDC20 CDC25B CDC27 CDCA2 CDCA3 CDCA8 CDK1 CDK5RAP2 CDKN3 CENPA CENPE CENPF CENPN CENPV CENPW CEP55 CEP70 CHD1 CHD3 CHI3L2 CHORDC1 CIT CKAP2 CKAP2L CKAP5 CKS1B CKS2 CLPP CLSPN CMSS1 CORO1A CTSG CYCS CYFIP2 DAZAP1 DBF4 DCAF7 DCUN1D5 DDIT4 DDX10 DDX21 DDX39A DDX54 DEPDC1B DHCR7 DKC1 DLGAP5 DNAJA1 DNAJB1 DTYMK DUT EBP EBPL ECT2 EIF5A EMC9 ERG28 FABP5 FAM111B FARSA FASN FDFT1 FDPS FKBP4 FOXM1 FTH1 FXR1 FYB1 G2E3 G3BP1 GAPDH GAR1 GNA15 GNAQ GPATCH4 GPSM2 GSPT1 GTF3A GTF3C6 GTSE1 GYPC H1-0 H1-10 H1-2 H1-3 H1-4 H1-5 H2AC20 H2AZ1 H3-3B H4C3 HDGF HELLS HJURP HLA-B HMG20B HMGB1 HMGB2 HMGB3 HMGCR HMGCS1 HMGN5 HMMR HNRNPA2B1 HNRNPA3 HNRNPDL HNRNPH3 HP1BP3 HSD17B7 HSP90AA1 HSP90AB1 HSP90B1 HSPA5 HSPA8 HSPD1 HSPE1 HSPH1 IARS1 ICAM2 ID3 IDI1 IFI16 IGLL1 ILF2 INCENP INSIG1 IQGAP2 ISOC2 ITPR2 JARID2 JPT1 KIF11 KIF14 KIF15 KIF18A KIF18B KIF20A KIF20B KIF22 KIF23 KIF2C KIF4A KIFC1 KMT5A KNL1 KNSTRN KPNA2 LARP1 LARS1 LBR LCK LDLR LGALS9 LMNB1 LRRFIP1 LSM4 LYAR MAD2L1 MBNL1 MCM3 MCM4 MCM5 MDN1 METTL26 METTL5 MEX3A MGMT MID1IP1 MIS18BP1 MKI67 MMAB MND1 MORF4L2 MPZL1 MRPL12 MRPL18 MRPL3 MRPL51 MRPS15 MSMO1 MT-CO1 MT-CO2 MT-CO3 MT-CYB MTHFD2 MVD MXD3 MYB MYC MYDGF MYEF2 MYO7B MZB1 MZT1 NCAPD2 NCAPG NCAPH NDC80 NDE1 NDUFAF3 NEK2 NELFE NME1 NME4 NOB1 NOL7 NOP14 NUCKS1 NUDC NUDCD2 NUDT8 NUF2 NUSAP1 ODF2 PA2G4 PAFAH1B3 PBK PCNA PDAP1 PDCD4 PECAM1 PHB1 PHGDH PIF1 PIM3 PIMREG PKM PLIN3 PLK1 PNP POLR1H POU2F1 PPP1R14B PPP6R1 PRC1 PRDX4 PRMT1 PRMT5 PRR11 PRR13 PSAT1 PSMB2 PSMB6 PSMB7 PSMB8 PSMC3 PSMD7 PSME2 PSRC1 PTGES3 PTMS PTTG1 QPRT RAB33A RAC2 RACGAP1 RAD21 RAN RANGAP1 RBMX RCC1 RCCD1 REEP4 RFX7 RNASEH2B RNF145 RNF26 RPL28 RPL39L RPLP1 RPS28 RSL1D1 RSRP1 RUVBL1 RUVBL2 SACK1D SAFB SAPCD2 SCD SERBP1 SFPQ SGO1 SGO2 SH2D1A SHCBP1 SINHCAF SKA2 SLA SLC38A1 SLTM SMARCA4 SMC2 SNRPA SNRPA1 SNRPB SNRPD1 SORD SPAG5 SPC25 SPDL1 SPINT2 SPON2 SPTBN1 SQLE SRM SRSF3 STIP1 STK17A STT3B SUMO3 SUN2 TACC3 TBCD TCERG1 TCF12 TFRC TIMCC TIMM10 TIMM13 TIPE1 TKT TMED3 TMEM147 TMEM160 TMEM97 TMPO TMSB4X TOP2A TPM4 TPT1 TPX2 TROAP TSHR TTF2 TTK TUBA1A TUBA1B TUBA1C TUBB TUBB4B UBALD2 UBB UBE2C UBE2S UBE2T UCK2 USP44 USP7 VRK1 WASF2 WDR43 WDR77 XPO1 YARS1 YDJC ZAP70 ZNF37A ZNF689 ZNF706 ZNF714

Column: jci-132-157281-s195.xlsx-DEG_10clusters-gene_6
Caption: Supplemental data set 1
Genes (423): ABCB10 ABLIM1 ACAT2 ACLY ACTB ACTG1 ADD3 ADI1 AIF1 AKR7A2 ANAPC11 ANLN APLP2 ARHGAP11A ARHGAP30 ARHGDIB ARHGEF6 ARID1A ARID5B ASF1B ASPM ATAD2 ATAD5 ATF4 AURKB BARD1 BAZ1B BCAT1 BIRC5 BLM BNIP3 BNIP3L BRCA1 BRCA2 BRD2 BRD7 BRIP1 BST2 BTF3 BUB3 BZW2 C1QBP C21orf58 CALM1 CAMK4 CARHSP1 CASP8AP2 CBX5 CCDC14 CCNA2 CCND2 CCNE2 CCNF CCP110 CCT5 CD2 CD3E CD3G CD7 CDC45 CDC5L CDC6 CDCA2 CDCA4 CDCA5 CDCA7 CDK1 CDK2 CDKN2D CENPK CENPL CENPM CENPN CENPS CENPU CENPW CEP70 CEP78 CFL1 CHAF1A CHD3 CHEK1 CHI3L2 CIP2A CIRBP CKAP2L CKS1B CLIC1 CLSPN CMC2 CORO1A CORO1B COTL1 COX6A1 COX8A CTCF CTDSPL2 CTNNAL1 CTSG CXCR4 CYFIP2 DBF4 DCAKD DCXR DDX11 DDX21 DEK DHCR7 DHFR DNAJC9 DNMT1 DNTT DUT DYNC2I2 DYNLL2 E2F2 E2F7 E2F8 ECH1 EIF2S2 EIF3E EIF4B EIF5A ENO1 ERCC6L ERG28 ESCO2 EXO1 EZH2 FAM111A FAM111B FAM133B FAM162A FAM89B FANCA FANCI FASN FBXO5 FDPS FEN1 FIGNL1 FKBP4 FLNB FUS FYB1 GAPDH GGH GLUL GMNN GNA15 GNAS GNB2 GNG5 GPAA1 GPX4 GTF3A GTF3C6 GTSE1 GYPC H1-0 H1-10 H1-2 H1-3 H1-4 H1-5 H2AC11 H2AC12 H2AC17 H2AC20 H2AC21 H2AC6 H2AX H2AZ1 H2AZ2 H2BC18 H2BC9 H3-3A H3-3B H3C2 H3C8 H4C3 H4C5 HAUS8 HDGF HELLS HES4 HEXIM1 HIRIP3 HMGB1 HMGB2 HMGCR HMGCS1 HMGN1 HMGN2 HNRNPA0 HNRNPA1 HNRNPAB HNRNPF HNRNPU HSP90AB1 HSP90B1 HSPD1 ICAM2 ID1 ID2 ID3 IDI1 IFI16 IGFBP2 IGLL1 IL32 ITGB1 KIF11 KIF15 KIF20B KIF23 KIF2C KIFC1 KNL1 LAGE3 LARS1 LAT LCK LDHA LDHB LIG1 LMNB1 LSM7 LY6E MACF1 MAD2L1 MCM10 MCM3 MCM4 MCM8 MCRIP1 MEA1 MELK MFGE8 MIS18BP1 MKI67 MMS22L MPHOSPH9 MRPL3 MSMO1 MSN MT-ND6 MVD MXD3 MYB MYBL2 MYC MYL6 MYO1G MYO7B MZB1 NAA38 NACA NASP NCAPD3 NCAPG NCAPG2 NCAPH NDC80 NDUFB2 NDUFB4 NEIL3 NME1 NME4 NPM1 NSD2 NUCB2 NUCLEOLIN NUDT1 NUSAP1 ORC6 P4HA1 PAXX PBK PBRM1 PCBP1 PCBP2 PCLAF PCNA PCNT PDE3B PEBP1 PGAM1 PGK1 PHB1 PHPT1 PIN1 PKM PKMYT1 PKNOX1 PLAC8 PNRC2 POLD1 POLE4 POLQ POLR2A POLR2L PPA1 PPDPF PPP1CA PPP1R14B PRDX1 PSIP1 PSMB8 PSMC3IP PSME2 PTMA PTMS PTP4A2 QPRT RAD51AP1 RAD54L RBBP4 RBBP7 RBL1 RBM17 RBX1 RFC5 RNASEH2C RNPS1 RPA1 RPA3 RPL28 RPL29 RPL3 RPL5 RPSA RRM1 RRM2 RSL1D1 RSL24D1 RTF1 RTKN2 SAMD1 SAP30 SCD SECISBP2 SERBP1 SF1 SHMT1 SINHCAF SKA1 SKA3 SLA SLBP SLC20A1 SLC25A11 SLF2 SMC1A SMC2 SMC3 SMC4 SMCHD1 SNRNP25 SPC25 SPINT2 SRRM1 SRRM2 SRSF10 SRSF2 SRSF3 STIL STK17A STMN1 SUMO2 SUPT16H SUZ12 SYNE2 TACC1 TACC3 TADA2A TAF15 TAF1D TCF19 TCF25 TECR TFRC THRAP3 TIMCC TIMELESS TK1 TKT TMED3 TMEM106C TMEM107 TMEM18 TMEM65 TMEM97 TMPO TMSB10 TOP2A TPI1 TPT1 TPX2 TRA2B TRAF3IP3 TRIM28 TRIR TTK TUBA1B TUBB TUBB4B TUBG1 TYMS UBE2A UBE2I UBE2T UFC1 UQCC2 USP1 USP44 UXT VPS29 WDR76 WEE1 YBX1 YBX3 ZWINT

Column: jci-132-157281-s195.xlsx-DEG_10clusters-gene_7
Caption: Supplemental data set 1
Genes (533): AAMDC ABCB10 ABLIM1 ACAT2 ACLY ACSL3 ACTB ACTG1 ADD3 ADI1 AEBP1 AIF1 ANAPC11 ANAPC16 ANKRD12 ANLN ANP32E APLP2 APOLD1 ARHGAP11A ARHGAP11B ARHGEF39 ARID4B ARL6IP1 ARPC5 ARPP21 ASF1A ASPM ATAD2 ATF4 ATF7IP ATP5MC1 ATP5MG ATP5PD ATXN7L3B AURKA AURKB AUTS2 BAG3 BCAT1 BCL2L12 BIRC5 BNIP3 BNIP3L BORA BRCA2 BRD8 BSG BTF3 BTG1 BUB1 BUB1B BUB3 C1QBP C21orf58 C9orf40 CALM1 CALM2 CALM3 CALR CAMK4 CASP8AP2 CBX5 CCAR1 CCDC14 CCDC18 CCNA2 CCNB1 CCNB2 CCND2 CCNF CCNG2 CCSAP CD3E CD7 CD82 CDC20 CDC25B CDC25C CDC27 CDC6 CDCA2 CDCA3 CDCA8 CDK1 CDK4 CDK5RAP2 CDK6 CDKN1B CDKN2D CDKN3 CENPA CENPE CENPF CENPL CENPN CENPV CENPW CEP44 CEP55 CEP78 CGGBP1 CHAF1A CHD3 CHI3L2 CIP2A CIRBP CIT CKAP2 CKAP2L CKAP5 CKS1B CKS2 CLIC1 CLSPN CMC2 CNBP COMMD3 CORO1A CORO1B COTL1 COX17 COX20 COX6A1 COX8A CPSF6 CTNNBIP1 CTSG CUTA CYTH2 DAD1 DBF4 DCAF7 DCK DCP2 DCTN3 DCTPP1 DCXR DDIT4 DDX39A DDX6 DEPDC1B DESI2 DGCR6L DLGAP5 DMAC1 DNAJA1 DNAJB6 DNMT1 DR1 DTL DTYMK DUT DYNLL1 DYNLL2 DZIP3 EBP ECH1 ECT2 EEF1B2 EGR1 EIF2S2 EIF4B EIF4G2 EIF4G3 EIF5A EIF5B ELOVL5 EMC9 ENO1 ENY2 FABP5 FAM111A FAM111B FAM133B FAM162A FAM89B FBL FDPS FEN1 FGFR1OP2 FIBP FLNB FOXM1 FRYL G2E3 GADD45GIP1 GALNT2 GAPDH GCSH GINS2 GLUL GNAI2 GNAQ GNAS GNL3 GPATCH4 GPSM2 GSTO1 GSTZ1 GTF2A2 GTF3A GTF3C6 GTSE1 GYPC H1-0 H1-10 H1-2 H1-3 H1-4 H1-5 H2AC20 H2AX H2AZ1 H2AZ2 H3-3A H3-3B H4C3 HADHA HELLS HEXIM1 HINT2 HJURP HLA-A HLTF HMGA1 HMGB1 HMGB2 HMGB3 HMGCS1 HMGN2 HMGN3 HMMR HNRNPA0 HNRNPA2B1 HNRNPA3 HP1BP3 HSP90AB1 HSPA8 HSPD1 HSPE1 ICAM2 ID1 IER2 IFI16 IGFBP2 IGLL1 IL32 INCENP IPO5 ITPR2 JARID2 JPT1 KDM5B KHDRBS1 KIAA0586 KIF11 KIF14 KIF15 KIF18A KIF18B KIF20A KIF20B KIF22 KIF23 KIF2C KIF4A KIF5B KIFC1 KLF6 KMT5A KNL1 KNSTRN KPNA2 KPNB1 KRAS LARS1 LAT LBR LCK LDHA LDHB LEF1 LGALS1 LMNB1 LMO4 LNPEP LRRFIP2 LSM4 LSM8 LY6E MAD2L1 MAP4K4 MARCKSL1 MCM2 MCM3 MCM4 MCM5 MCM6 MCM7 MCRIP1 MELK MIS18BP1 MKI67 MPC1 MPHOSPH9 MRPL51 MRPL54 MRPS33 MRPS6 MSMO1 MT-CYB MT-ND6 MT2A MVD MXD3 MYEF2 MYH9 MYL6 MYO7B MZT1 NAA38 NACA NASP NCAPD2 NCAPG NCAPH NDC80 NDE1 NDUFA2 NDUFB3 NEIL3 NEK2 NEK7 NHERF1 NME1 NME4 NOLC1 NOP56 NOSIP NPM1 NRN1 NUCKS1 NUCLEOLIN NUDC NUDCD2 NUDT8 NUF2 NUMA1 NUSAP1 ODF2 P4HA1 PA2G4 PAICS PARPBP PBK PBRM1 PCBP1 PCBP2 PCF11 PCNA PCNT PDE3B PGK1 PHB1 PHF20L1 PHIP PHPT1 PIAS1 PIF1 PIK3R1 PIM3 PIMREG PKM PLEKHO1 PLK1 PNISR PNRC1 PNRC2 POLD2 POLR2A POLR2L PPP1CA PPP1R10 PPP1R14B PPP2R5C PRC1 PRDX5 PRKDC PRR11 PRXL2A PSMB4 PSPC1 PSRC1 PTMA PTMS PTP4A2 PTPRC PTTG1 RAC2 RACGAP1 RAD21 RANBP1 RANGAP1 RBBP6 RBMX RCCD1 RCOR1 REEP4 REX1BD RHNO1 RIF1 RNASEH2C RNF26 RNF5 RPL14 RPL21 RPL22 RPL28 RPL29 RPL3 RPL31 RPL39L RPL4 RPL5 RPS17 RPSA RSL1D1 RSRC1 RTKN2 RUNX1 SACK1D SAP30 SAPCD2 SCD SCLT1 SEC61G SESN3 SET SFPQ SGO1 SGO2 SHCBP1 SIPA1L2 SIVA1 SKA2 SKP1 SLA SLBP SLC5A3 SLTM SMC2 SMC4 SMDT1 SMTN SNRNP70 SOX4 SPAG5 SPDL1 SPTBN1 SRM SRP9 SRRM1 SRSF5 SSBP2 SSRP1 STIL STK17A STMN1 SUGT1 SUN2 SUPT16H SYNE2 TACC3 TAF15 TDG TECR TFDP2 TFRC THEMIS THOC2 THYN1 TIMCC TIMM13 TIPE1 TKT TLE1 TMBIM6 TMEM18 TMEM256 TMEM97 TMPO TMSB10 TNRC6C TOP1 TOP2A TPR TPRKB TPX2 TRAPPC1 TRMT112 TROAP TTK TUBA1A TUBA1B TUBA1C TUBB TUBB4B TUFM TXNDC12 UBALD2 UBB UBE2C UBE2S UBE2T UNG UQCC2 USP11 USP47 UXT VDAC3 VIM VPS29 WDR76 WEE1 WSB1 YARS1 YBX1 YBX3 ZFAND5 ZMYM1 ZNF714 ZWINT
